Gene lists read by software from the paper's tables and supplementary files (Rummagene). Names were converted to human gene symbols, whatever the organism studied; row order is not kept.

Genes (12): POR, SMAD3, CYP2R1, GALNT3, VDR, NCOA3, CA7, FGFR3, SLC34A2, KLB, NHERF4, RXRA
Column: ijms-25-10576.nxml-Table_2-Gene

Paper: PMC11476386
